Gene lists read by software from the paper's tables and supplementary files (Rummagene). Names were converted to human gene symbols, whatever the organism studied; row order is not kept.

Genes (5): NQO1, SOD2, ABCC6, GPX1, ABCG2
Column: molecules-26-00416.nxml--Gene
Caption: reference control. Primers were designed for spanning exon–exon junctions, eliminating undesirable genomic DNA amplification (**Table 2**)  List of primers used in this studyABCC6ABCG2β-actinCatalaseGPX1SOD2NQO1NRF2

Paper: PMC7830645
